Paper: PMC2830475
Gene lists read by software from the paper's tables and supplementary files (Rummagene). Names were converted to human gene symbols, whatever the organism studied; row order is not kept.

Column: pone.0009455.s003.txt--SRC
Caption: sequence alignments for the calculation of Pak2 (Figure S1), PKA (Figure S2) and Src (**Figure S3**)  Multiple sequence alignment of human protein kinases based on Src.(0.13 MB TXT)  Click here for additional data file
Genes (350): RIPK1, AAK1, STKLD1, CDK2, DCLK1, CIT, MAP4K1, TP53RK, RPS6KA6, MAST4, VRK3, EIF2AK1, SCYL3, CLK2, MYO3B, SIK3, FLT1, TXK, EIF2AK3, SLK, ROCK2, CDK4, PRKAA2, PKN3, ULK2, STK10, BMPR2, MOK, SYK, TIE1, STK3, CDK10, FGFR2, CDKL5, RIPK4, SRPK1, MAP4K5, CDC42BPG, TSSK6, AKT3, CDK15, STK17B, KSR1, TSSK4, RPS6KA1, MAP2K6, TESK1, MINK1, PLK2, MAP2K4, AURKC, MAP2K1, CDK18, CDKL4, IGF1R, SNRK, RPS6KC1, CDKL1, MELK, FGFR3, NEK4, IRAK3, PRKACG, MKNK1, HIPK4, DAPK2, SPEG, MARK4, PIM3, PASK, PIK3R4, NEK6, PAK3, ACTR2, MAP3K1, MAP3K11, PKD2, TSSK1B, STK32B, TEK, MST1, PTK6, MYO3A, PLK1, ILK, BRAF, PRKAA1, STK38L, GRK6, MYLK2, TEC, ALK, CHEK1, MATK, DYRK2, TLK1, HIPK2, MAPKAPK2, RIPK2, LTK, DCLK2, PKD1, MARK1, EIF2AK2, MARK3, TTK, BLK, RPS6KA2, GCK, DYRK1A, MAP3K2, STK35, MST1R, RPS6KA4, MAPK8, CDK7, MKNK2, RIPK3, CDKL2, PDK1, GSK3A, LATS2, TSSK3, TTN, MAP2K5, DAPK3, FGFR4, DDR2, SCYL1, NIM1K, MAP3K10, ACVR1, ITK, MAP3K20, TBK1, MAP3K4, SIK2, CDKL3, TLK2, NRBP2, AXL, ERBB4, GUCY2D, MAPK9, TYRO3, MUSK, BMX, MAPKAPK3, PBK, KDR, NEK11, MYLK4, GUCY2F, LIMK1, LMTK3, PAK6, VRK1, PNCK, TAOK2, ROCK1, STK26, ERBB3, MAST3, MAP3K3, CDK12, GRK3, ULK4, GRK1, EGFR, PRKX, MAP3K8, RPS6KA5, MAP3K21, STK32C, LCK, CDK9, DYRK1B, PIM2, LMTK2, SGK3, IRAK1, MOS, ROR1, NTRK1, FER, PDIK1L, INSRR, MARK2, ZAP70, TESK2, CDK11A, ERN1, IRAK2, ARAF, PKN1, PLK4, CDK3, LIMK2, GUCY2C, DCLK3, PLK3, CDK20, STK17A, TTBK2, FYN, CLK4, ROS1, NEK1, ULK3, MERTK, NTRK3, TTBK1, MAP3K6, HCK, MYT1, PINK1, FGFR1, IRAK4, CASK, MAP3K13, CSF1R, SRM, HIPK3, NEK3, CSNK1G2, RPS6KB2, MLKL, STK33, AMHR2, NPR2, BRSK1, GSK3B, NPR1, HUNK, BTK, TSSK2, MAK, NRBP1, FLT4, AKT1, NEK10, ACVR1B, CDK14, TYK2, LRRK2, BMP2K, GAK, RPS6KA3, CDK5, CDK17, STK32A, CDK16, NEK2, CILK1, LATS1, DYRK3, DDR1, FLT3, CAMKV, PTK7, PRKG1, HIPK1, SBK1, PAK5, BUB1, CLK1, BRSK2, ACVR1C, CSNK1A1, MAP2K7, NTRK2, PSKH2, UHMK1, DYRK4, ERBB2, PKN2, MAST1, KIT, MAP3K9, TNK2, MAP2K3, TBCK, MAPKAPK5, LYN, ULK1, PIM1, JAK1, DAPK1, FGR, INSR, NEK8, ROR2, RPS6KL1, STK25, RYK, VRK2, RET, GRK2, BUB1B, RAF1, NEK9, JAK2, CHEK2, CDC7, SRPK3, CDK8, STK11, NLK, PAK2, CLK3, PRKG2, STYK1, STK24, SGK1, MAP2K2, NEK5, PTK2, OSR1, AURKB, NEK7, JAK3, LRRK1, MAP3K7, MAST2, SCYL2, CSK, GRK5, PTK2B, PAK4, FES, CDK6, MYLK, LMTK1, MYLK3, AKT2, PSKH1, SGK2, FRK, MET, TNK1, SRPK2, MASTL, BMPR1B, MAP3K5, EIF2AK4, BMPR1A, MAPK10, KSR2, PAK1, GRK4
